Paper: PMC5412944
Source: Rummagene, which extracts columns of genes from supplementary tables. Genes are given as human symbols even where the study used another organism, and not in the table's order.

Column: STEM-35-626-s008.docx-0-GENE
Caption: Supplemental Table S1. Protein sequence information used to generate antigens corresponding to predicted hPSC surface epitopes  Click here for additional data file
Genes (6): PCDH1 NLGN4X CDH3 CDCP1 F11R DSG2
